Source: Rummagene, which extracts columns of genes from supplementary tables. Genes are given as human symbols even where the study used another organism, and not in the table's order.

Genes (12): RPS24, RPS23, RPS15, RPS16, RPS25, RPS18, RPS13, RPS17, RPS21, RPS19, RPS26, RPS20
Column: bmjopen-15-10-s001.pdf-3-Unnamed_0

Paper: PMC12574412
